Paper: PMC5415440
Gene lists read by software from the paper's tables and supplementary files (Rummagene). Names were converted to human gene symbols, whatever the organism studied; row order is not kept.

Column: v1.xml-TABLE_1-Unnamed_0
Genes (8): VPS45, DVL1, PIK3C3, ARF1, VPS54, VPS52, PAF1, SACM1L
